Paper: PMC7382072
Gene lists read by software from the paper's tables and supplementary files (Rummagene). Names were converted to human gene symbols, whatever the organism studied; row order is not kept.

Column: 12885_2020_Article_7172.nxml--Mutated_genes
Caption: and gene mutations were also detected in all patients. Specifically, EGFR mutations occurred in **3**  The number of mutation-bearing CSF samples (total number of investigated CSF samples: 45) per cancer-associated gene (total number of investigated genes: 143)ABL1AKT1APCATMBAP1BCL9BRAFBRCA1BRCA2CBLCDH1CDK4CDKN2ACSF1RCTNNB1DDR2DNMT3AEGFRESR1FBXW7FGFR2FGFR3FGFR4FLT3GNA11GNAQHRASIFITM1JAK2JAK3KDRKITKRASMAP2K1MAP2K2MLH1MPLMSH2MYCNNF1NF2NFE2L2NOTCH1NRASPIK3CAPTCH1PTENPTPN11RB1RETSMARCB1SMOSTK11TET2TP53TSC1TSC2VHLWT1
Genes (25): MET, ABL1, APEX1, CSNK2A1, ERBB3, NFE2L2, PIK3R1, GNA11, MAPK1, SMAD4, BCL9, AKT1, MYCN, FGFR3, MED12, HRAS, IL6, BAP1, MYO18A, FBXW7, KNSTRN, MTOR, GAS6, SF3B1, FGFR4

Column: 12885_2020_Article_7172.nxml--Genes
Genes (59): BRCA2, BRAF, TSC2, GNAQ, PTEN, KIT, CTNNB1, SMO, BAP1, RET, TSC1, RB1, TET2, CDKN2A, FLT3, EGFR, JAK2, KDR, FGFR4, NRAS, NF2, HRAS, BCL9, MAP2K2, MLH1, IFITM1, GNA11, FGFR2, NF1, NOTCH1, SMARCB1, ATM, ABL1, CSF1R, PTCH1, TP53, MYCN, NFE2L2, STK11, DDR2, AKT1, MSH2, VHL, MAP2K1, ESR1, PTPN11, DNMT3A, APC, CBL, PIK3CA, WT1, CDK4, BRCA1, KRAS, JAK3, FBXW7, MPL, FGFR3, CDH1

Column: 12885_2020_7172_MOESM1_ESM.docx-0-Hotspot_Genes
Caption: Additional file 1. Table 1 The gene list of SV-OCP143-ctDNA panel
Genes (25): CTNNB1, FGFR1, FGFR3, ESR1, GNA11, CSF1R, BTK, GNAQ, ARAF, EGFR, EZH2, ERBB3, AR, FGFR2, ERBB4, FLT3, GATA2, CHEK2, FOXL2, ALK, ERBB2, DDR2, CBL, CDK4, BRAF

Column: 12885_2020_7172_MOESM1_ESM.docx-0-Hotspot_Genes_1
Caption: Additional file 1. Table 1 The gene list of SV-OCP143-ctDNA panel
Genes (25): IDH1, MED12, MAP2K2, HRAS, MAGOH, JAK3, JAK1, KIT, PDGFRA, MAPK1, KNSTRN, MAX, JAK2, HNF1A, IDH2, NRAS, MYD88, PPP2R1A, MTOR, KRAS, MET, PIK3CA, MAP2K1, NFE2L2, KDR

Column: 12885_2020_7172_MOESM1_ESM.docx-0-Hotspot_Genes_2
Caption: Additional file 1. Table 1 The gene list of SV-OCP143-ctDNA panel
Genes (23): STAT3, ABL1, SRC, U2AF1, RHOA, RET, IFITM3, RAF1, RAC1, NPM1, XPO1, MLH1, PAX5, MPL, PTPN11, SMO, AKT1, GNAS, RHEB, SPOP, IFITM1, DNMT3A, SF3B1

Column: 12885_2020_7172_MOESM1_ESM.docx-0-Full-Length_Genes
Caption: Additional file 1. Table 1 The gene list of SV-OCP143-ctDNA panel
Genes (26): TSC1, MSH2, NF2, APC, BRCA2, GATA3, BAP1, STK11, CDH1, TET2, TSC2, PIK3R1, CDKN2A, TP53, ATM, WT1, NF1, SMAD4, FBXW7, BRCA1, NOTCH1, VHL, SMARCB1, PTCH1, PTEN, RB1

Column: 12885_2020_7172_MOESM1_ESM.docx-0-Copy_Number_Genes_1
Caption: Additional file 1. Table 1 The gene list of SV-OCP143-ctDNA panel
Genes (22): NKX2-1, NKX2-8, MET, RPS6KB1, SOX2, MYO18A, PIK3CA, PDGFRA, MDM2, MYCL, PDCD1LG2, KIT, KRAS, MYCN, MDM4, GAS6, PNP, IL6, IGF1R, MYC, PPARG, MCL1
